Paper: PMC11814447
Source: Rummagene, which extracts columns of genes from supplementary tables. Genes are given as human symbols even where the study used another organism, and not in the table's order.

Column: fnins-19-1518967.nxml-Table_1-Gene_symbol
Genes (13): AQP10, AQP8, MIP, AQP9, AQP3, AQP7, AQP2, AQP12A, AQP5, AQP11, AQP4, AQP1, AQP6

Column: fnins-19-1518967.nxml-Table_2-AQP_subfamilies
Genes (9): AQP3, AQP9, AQP6, AQP8, AQP11, AQP4, AQP1, AQP7, AQP5
